Paper: PMC12632738
Source: Rummagene, which extracts columns of genes from supplementary tables. Genes are given as human symbols even where the study used another organism, and not in the table's order.

Column: media-2.xlsx-M19-Genes
Genes (19): PALM, SEC62, ANK3, ADIRF, NTM, FAM171A1, MAP1B, APOD, GNAI1, IGSF8, TULP4, SRCIN1, GAS7, KIAA0930, ELAVL3, ASPHD1, APLP1, TMEFF2, SPOCK1
